Gene lists read by software from the paper's tables and supplementary files (Rummagene). Names were converted to human gene symbols, whatever the organism studied; row order is not kept.

Genes (42): ZNF446, LAG3, DNASE1L1, MOSMO, STON2, PALB2, PCSK6, L3MBTL2, RBM12, S100A2, NEMP1, ERC1, ZNF784, CANT1, CDH12, ZNF37A, ZNF398, AGPAT5, TRIM62, COG3, TRRAP, ARHGEF4, IGSF6, SPRYD3, KIAA1549, ANKRD36C, DZANK1, TMA16, ST18, PNOC, ZNF576, CHADL, ZKSCAN2, HSD17B13, MANEA, NAB1, ADGRL2, IL4I1, MAGI1, XKRX, ANKHD1, TNF
Column: 41392_2023_1511_MOESM2_ESM.xlsx-E6b_Regulatory_unit_top_genes-Unnamed_1827
Caption: to various clusters using well-established sets of marker genes (Fig. 3c and Supplementary Data **1**)  Supplementary Data 1

Genes (41): NOVA1, WNT10A, TRAPPC2, MUL1, NLGN4Y, SERTAD4, DMRT3, SKP2, MUCL1, NTF3, ADAMTSL5, TPK1, CPXM2, ZFP64, AFG2A, SLIT3, FAM120C, EREG, IL2RB, NOL12, FRMD4A, ZNF805, SEC31B, QTRT2, SCML4, KLRK1, COL4A5, SOX6, DCP1B, MMP10, BLOC1S5, TTC38, TBC1D30, KLRC1, ZNF284, TMEM132A, MPPED1, ARK2C, CISH, VWA2, ATP9B
Column: 41392_2023_1511_MOESM2_ESM.xlsx-E6b_Regulatory_unit_top_genes-Unnamed_1828
Caption: to various clusters using well-established sets of marker genes (Fig. 3c and Supplementary Data **1**)  Supplementary Data 1

Genes (33): SENP7, SUSD3, DSEL, NYAP2, GJA4, SLC9A9, KHDC1, SMIM43, UBE2D1, PAMR1, GPATCH8, TTI2, SLC25A20, ARHGEF25, SARNP, CNNM3, TMEM52B, BCHE, KCNMA1, SLC5A7, ZNF347, JUND, ZMYM5, UNC45B, ZNF263, STK11IP, CPEB3, NKX2-1, DKK1, GLS, PBLD, CCND2, TMEM243
Column: 41392_2023_1511_MOESM2_ESM.xlsx-E6b_Regulatory_unit_top_genes-Unnamed_1829
Caption: to various clusters using well-established sets of marker genes (Fig. 3c and Supplementary Data **1**)  Supplementary Data 1

Genes (44): SMG6, TMTC4, DIS3L, PRR14L, BPTF, GATAD1, UBR4, KPNA3, TBC1D10A, GIGYF2, RLF, FGFR4, CHD4, IGF2BP2, PIGX, ECD, BBS10, NPIPB15, ZSCAN25, CAST, ZDHHC9, ARMC5, ZC3H13, CAMSAP2, OVGP1, LUC7L, RFX7, DHX9, FOXK1, TFEB, PRB4, ILF3, H1-4, NPHP3, PRKDC, TPR, HECTD4, GTF3C1, DSP, CEP350, ZBED8L, GBF1, TAMM41, SLC35E3
Column: 41392_2023_1511_MOESM2_ESM.xlsx-E6b_Regulatory_unit_top_genes-Unnamed_1830
Caption: to various clusters using well-established sets of marker genes (Fig. 3c and Supplementary Data **1**)  Supplementary Data 1

Genes (44): CRABP2, NEDD1, CORO2B, MT1M, ARNT2, CRISP2, AKAP1, ZNF112, USP27X, METTL15, PARG, LIMCH1, ZNF607, P2RX6, CSF3, GCLC, GEN1, NCBP3, USP31, LACC1, H4C8, N4BP3, GLE1, CHST2, ZBED4, ZXDA, CTNS, CIBAR1, ABCA12, RBM4, TCF3, ARRB2, GBP5, NCS1, SEMA4G, OSBP2, RAB26, CYP2U1, ZNF500, FOXN4, AADAT, CLSTN2, ZNF692, NBPF12
Column: 41392_2023_1511_MOESM2_ESM.xlsx-E6b_Regulatory_unit_top_genes-Unnamed_1831
Caption: to various clusters using well-established sets of marker genes (Fig. 3c and Supplementary Data **1**)  Supplementary Data 1

Genes (37): PPY, ZDHHC11B, STIMATE, IFIT2, RAB3C, DIAPH2, MED12, CYTH4, KLHL18, CEP95, CC2D1B, TMEM150B, NFIL3, STAT5B, EPHA10, TSPAN31, CACNA2D1, HARS2, KLHL23, INKA1, PDE3B, FAM227B, ZBTB17, PTGIS, CHP2, ELL, GPX8, CRTAM, MORN4, ERCC2, TMEM144, ZNF687, ZNF385D, IGF1, SKIC3, TMEM39B, SMC1A
Column: 41392_2023_1511_MOESM2_ESM.xlsx-E6b_Regulatory_unit_top_genes-Unnamed_1832
Caption: to various clusters using well-established sets of marker genes (Fig. 3c and Supplementary Data **1**)  Supplementary Data 1

Genes (34): DEPDC5, CABIN1, ZNF738, CCDC71L, CXCR6, KCNJ3, RUNDC3B, CCNO, PFKFB2, GEMIN4, OVOL1, RAB11FIP3, FJX1, TOP3A, CRHBP, SLC25A30, BTN2A2, HMHB1, TNNC1, HEXIM1, ERCC8, TCFL5, CASKIN2, SERPINF2, SPRED2, EBF1, ROBO2, PREX1, ZNF124, PCSK5, NEURL4, ELOVL7, POLR1C, ZNF16
Column: 41392_2023_1511_MOESM2_ESM.xlsx-E6b_Regulatory_unit_top_genes-Unnamed_1833
Caption: to various clusters using well-established sets of marker genes (Fig. 3c and Supplementary Data **1**)  Supplementary Data 1

Genes (42): PRKCB, SAA2, USH1C, SCLT1, NR6A1, DPP4, IRF6, MCM8, AGAP3, ZNF829, INAFM2, HYKK, FJX1, S1PR4, SAA1, TNFAIP3, CAPS2, CDH7, ZNF584, WBP2NL, DEFB124, CCDC22, SCN4B, EOGT, ZNF772, ERICH5, SLC1A4, TCEANC2, PIGG, MYEF2, ZNF362, ZNF317, DYRK3, RHOF, CCDC142, MROH9, FAM13B, ZFX, MAP1B, DCP2, RFX4, MYO7B
Column: 41392_2023_1511_MOESM2_ESM.xlsx-E6b_Regulatory_unit_top_genes-Unnamed_1834
Caption: to various clusters using well-established sets of marker genes (Fig. 3c and Supplementary Data **1**)  Supplementary Data 1

Genes (39): PGLYRP2, WNT9A, PNLDC1, CNTROB, EDA2R, GALNT6, INMT, LGALS2, GPHA2, GSPT2, VPS26A, GHDC, CTSO, CCDC184, CDKN1A, MUCL1, TST, NMNAT3, LYPD5, MCMBP, APOL1, WDR24, FAS, ZMAT3, NELL2, MYC, MEX3D, TLR8, PI3, SLC38A5, SH2D1B, IFITM1, TPRA1, ADORA3, GTPBP3, FBXO2, ARHGEF4, ZCCHC24, LURAP1L
Column: 41392_2023_1511_MOESM2_ESM.xlsx-E6b_Regulatory_unit_top_genes-Unnamed_1835
Caption: to various clusters using well-established sets of marker genes (Fig. 3c and Supplementary Data **1**)  Supplementary Data 1

Genes (42): C3orf38, SFR1, FEN1, FAM167A, PCYOX1, GJB3, JUND, TRMU, HARS2, HARBI1, ZNF200, RAB18, RNF139, PLAC9, PCDHB10, ANKRD27, RASA2, SH3GL3, RNF208, SIX5, PORCN, NHLH1, ZNF608, NEK3, C1QTNF9, RARG, MMEL1, TMUB1, BDKRB1, NBPF12, TIMM29, ZNF532, ZNF74, ZNF254, ZNF629, PDGFRL, B4GALT1, PITX1, SCARF1, RCBTB2, POFUT3, ZNF124
Column: 41392_2023_1511_MOESM2_ESM.xlsx-E6b_Regulatory_unit_top_genes-Unnamed_1836
Caption: to various clusters using well-established sets of marker genes (Fig. 3c and Supplementary Data **1**)  Supplementary Data 1

Genes (40): FCHSD2, TUB, RBAK-RBAKDN, PADI2, PSTPIP2, TBC1D8, CYSLTR1, PTPN7, SYT17, RTCA, ADGRG7, NUP188, ZNF501, ZC3HAV1, ASMTL, ZNF407, TPSD1, MPEG1, PGAM2, PPP3R1, PPID, ACE2, ZNF776, GP9, SLC20A2, SETBP1, E2F5, HPS4, MXI1, SYDE2, RAPGEF2, C1RL, ZNF324B, TJAP1, CGRRF1, CHML, ANKRD45, BCL7A, TMEM64, TOR2A
Column: 41392_2023_1511_MOESM2_ESM.xlsx-E6b_Regulatory_unit_top_genes-Unnamed_1837
Caption: to various clusters using well-established sets of marker genes (Fig. 3c and Supplementary Data **1**)  Supplementary Data 1

Genes (46): SMG9, TLR8, NEMF, PHF13, PDZD2, SRPRB, DNM1L, GPLD1, MPHOSPH8, GRK4, FGF9, DHX36, DDX24, N4BP2L2, NOC3L, EXOC4, CLDN1, NOL8, NOPCHAP1, PRPF38B, RRS1, PENK, GINM1, MPV17L2, TIGD6, NEMP2, SUPT16H, MMS19, IRAK2, RSPH10B2, MTDH, CWF19L2, UPF2, KDM5A, TRIM27, FAR2, NPM2, ARL15, RAD50, IQGAP2, BTN2A2, CEL, DHX38, SSPN, RIC8B, FOXE1
Column: 41392_2023_1511_MOESM2_ESM.xlsx-E6b_Regulatory_unit_top_genes-Unnamed_1838
Caption: to various clusters using well-established sets of marker genes (Fig. 3c and Supplementary Data **1**)  Supplementary Data 1

Genes (37): ZBBX, RAB6B, ANKRD18B, STARD9, CDH7, KLK10, LRRIQ3, HMGXB3, KAT2A, YAE1, TBC1D8B, RGMA, C15orf61, COLGALT2, ALX3, ENTPD2, ZNF595, PABIR1, MTA1, METTL8, RDH5, SLC45A4, SPMIP8, CXCL6, GABPB2, TPRG1, RHBDF1, RPRML, SPDYE3, POLR3D, GALNT6, DTWD2, HS1BP3, COL9A2, KIN, XRCC3, TCEAL2
Column: 41392_2023_1511_MOESM2_ESM.xlsx-E6b_Regulatory_unit_top_genes-Unnamed_1839
Caption: to various clusters using well-established sets of marker genes (Fig. 3c and Supplementary Data **1**)  Supplementary Data 1

Genes (36): GLMN, CNTN3, URB2, ZNF408, RSPH10B2, KCNA1, SLX4IP, ZNG1F, MPPE1, SIK1, ZNF600, GHDC, TAB3, TMEM52, POU5F2, EMSY, LRGUK, HOXB13, FAM193A, RGS14, CDKAL1, PDZD4, LSMEM1, TMEM225B, CFB, TNFRSF10B, PIGL, RNF183, RECK, ENOX2, JAG2, C10orf53, NT5DC3, GLI3, ADCY9, PYCR3
Column: 41392_2023_1511_MOESM2_ESM.xlsx-E6b_Regulatory_unit_top_genes-Unnamed_1840
Caption: to various clusters using well-established sets of marker genes (Fig. 3c and Supplementary Data **1**)  Supplementary Data 1

Genes (47): LMNTD2, HINT3, OCRL, LNPEP, HDAC8, NEIL2, MED12, PANX1, LIX1L, B3GNT8, KAT2B, CARM1, PCGF5, TLR1, LNPK, TMEM267, SLC35D2, HORMAD1, MEIS1, ZNF114, TCHP, C3orf52, MAPK1, PAQR3, PATZ1, TNFRSF14, OAS3, KLHDC3, APOBEC3A, OGT, FBXO41, HYAL3, DTNA, ZNF736, COPS9, ARL17A, RBCK1, STRADB, JTB, ERC1, DAXX, IFIT3, HFE, SEC61B, ZNF625, VPS26C, MX2
Column: 41392_2023_1511_MOESM2_ESM.xlsx-E6b_Regulatory_unit_top_genes-Unnamed_1841
Caption: to various clusters using well-established sets of marker genes (Fig. 3c and Supplementary Data **1**)  Supplementary Data 1

Genes (45): CNOT9, SH2B3, NUAK2, GRHL2, RIN2, THAP5, B3GNT7, TMEM33, TSPYL1, CAPN9, EGR1, WTAP, R3HDM2, B4GALT1, ZNF181, UBASH3B, RAP1GDS1, LIN7A, DNAJC3, ANKRD40, CHP1, NAALADL1, CTNNB1, C1QTNF9, C1orf56, TNFRSF11A, SERPINH1, PNRC2, SOX13, PAQR7, TFPI2, RSAD2, HSPA5, CAPZA1, PER2, PPP3CA, FADS2, CBX6, TCEANC, CDC42, HNRNPH1, SAR1A, OBI1, CNOT8, C1orf216
Column: 41392_2023_1511_MOESM2_ESM.xlsx-E6b_Regulatory_unit_top_genes-Unnamed_1842
Caption: to various clusters using well-established sets of marker genes (Fig. 3c and Supplementary Data **1**)  Supplementary Data 1

Genes (39): SVOPL, EXOC3L2, MINAR2, HTR1F, ZNF341, KCNJ2, C17orf107, NKX3-1, PDGFC, RFNG, FCGBP, KLHDC7B, SAMD4A, IQCN, PLAU, CCDC142, KAT7, ZNF683, GASK1B, PIEZO1, MACROD2, HYOU1, ZSCAN9, CEP128, NFKB2, CXCL12, FAM181A, APCDD1, EVA1C, IL17C, ZNF592, NLRP2, ICAM1, TMEM45A, EXD2, KIAA0040, CRX, AGBL4, CALML3
Column: 41392_2023_1511_MOESM2_ESM.xlsx-E6b_Regulatory_unit_top_genes-Unnamed_1843
Caption: to various clusters using well-established sets of marker genes (Fig. 3c and Supplementary Data **1**)  Supplementary Data 1

Genes (41): TESK2, DUS4L, ZDHHC8, EPOP, REG4, ABHD10, UCKL1, GATA1, FUT1, TCEANC, ZFAND4, ATG4D, BARD1, DENND4B, NR0B1, CALB2, PHKA1, ADORA1, PCK2, BICRAL, SPATA12, FER, EEF1AKMT3, H4C3, TMEM245, SIAE, SH3RF2, PATL2, TULP4, PPP4R4, EHMT2, PRH2, METTL25, ZNF76, KLRG1, EPB41L5, PIERCE2, LYPD1, CTSF, GNB4, ZFYVE26
Column: 41392_2023_1511_MOESM2_ESM.xlsx-E6b_Regulatory_unit_top_genes-Unnamed_1844
Caption: to various clusters using well-established sets of marker genes (Fig. 3c and Supplementary Data **1**)  Supplementary Data 1

Genes (45): ELK1, ZNF548, CDK3, ATXN7, SLC16A14, MUC7, LRRC17, NFYB, SCNN1G, SLC25A32, PANK2, GJA4, EARS2, GRIN1, NMT1, PHTF2, PENK, GFOD1, RRAGC, C1orf216, SMAD4, MS4A14, ZNF37A, MICAL2, TMEM71, MMEL1, PCNA, SLC52A2, ELMO2, SERGEF, EXOSC2, ZNF668, LEF1, ALAD, PPM1F, BCL2L14, PSKH1, PCYOX1L, ESS2, FAM78A, TRIM5, EIF2AK3, SP4, TTC7B, KLC4
Column: 41392_2023_1511_MOESM2_ESM.xlsx-E6b_Regulatory_unit_top_genes-Unnamed_1845
Caption: to various clusters using well-established sets of marker genes (Fig. 3c and Supplementary Data **1**)  Supplementary Data 1

Genes (43): HSPA5, GPNMB, ACP2, MTMR6, MCOLN3, ZNF397, IFI30, PGAM2, SDS, RAP2B, FXYD6, GASK1B, CKMT2, CHI3L1, LAMC3, ASIP, ABI3BP, PGLYRP2, KCNA5, TBC1D31, RASSF4, ACTBL2, P2RX4, COXFA4L2, ABCC2, ZKSCAN5, PTGR2, LAMA2, TMEM38B, ASB9, GLT1D1, EMP3, CCL8, TPRA1, GPR137B, SIGLEC7, SLC5A11, TMCC3, ITGAM, NELL2, KIF11, POU2F2, AP1S2
Column: 41392_2023_1511_MOESM2_ESM.xlsx-E6b_Regulatory_unit_top_genes-Unnamed_1846
Caption: to various clusters using well-established sets of marker genes (Fig. 3c and Supplementary Data **1**)  Supplementary Data 1

Genes (36): PEBP4, PTPN7, RAB24, SLC19A3, FHIP1A, RIPOR3, ADAM33, ANKRD44, LPAR1, TMEM65, HIC2, SARNP, LAMB1, CD200, PTGDR, OPHN1, MCMDC2, MAJIN, ADAMTSL5, NARF, SOX5, WFDC10B, ITGA4, ZNF595, CLEC18A, ZNF141, IDUA, SFTPD, PSTPIP1, ZNF718, LST1, ZNF90, DSEL, PARP11, CDH23, NAA16
Column: 41392_2023_1511_MOESM2_ESM.xlsx-E6b_Regulatory_unit_top_genes-Unnamed_1847
Caption: to various clusters using well-established sets of marker genes (Fig. 3c and Supplementary Data **1**)  Supplementary Data 1

Genes (44): CRTAM, LGMN, RIPOR2, SPART, CHM, ATF5, GPRC5A, SMIM29, CENPL, SNX24, TMEM213, KCNA1, CCDC85A, RETREG1, RAB42, KANSL1L, C6, RANGRF, SCGN, CCR1, ITGB1, RCN3, LDHA, PSD3, MT3, SIT1, ACSS3, RPRML, NQO2, ABCA1, BACH1, PPP1R1A, DENND5A, ZNF117, GDI1, RYR3, PGAP2, ZFYVE16, NR3C1, SNRNP27, BHLHE41, ECT2L, ITPRID1, ADO
Column: 41392_2023_1511_MOESM2_ESM.xlsx-E6b_Regulatory_unit_top_genes-Unnamed_1848
Caption: to various clusters using well-established sets of marker genes (Fig. 3c and Supplementary Data **1**)  Supplementary Data 1

Genes (48): BKGD, SLC25A19, SH2D4B, ZBTB40, SLC20A2, IKZF1, BTBD3, SFI1, CLSTN1, TSPYL5, ITGA3, IPO13, TTC7A, ALDH1L1, BEST4, SLC36A4, MPZL3, PSD3, HTRA4, TFEC, NIPA2, PDE6B, ASIC1, LRP11, NOP9, CYP4F11, TRIM37, PIEZO1, RAET1E, LRGUK, ANKRD28, LPGAT1, POU5F1B, DCAKD, PLEKHN1, NFE2L1, KDM3A, MAP4, FECH, ERRFI1, PLEC, IRAG2, SLX4, FIP1L1, SCAF1, CYB561A3, RAB3C, TRMT61A
Column: 41392_2023_1511_MOESM2_ESM.xlsx-E6b_Regulatory_unit_top_genes-Unnamed_1849
Caption: to various clusters using well-established sets of marker genes (Fig. 3c and Supplementary Data **1**)  Supplementary Data 1

Genes (44): MAPK13, NCALD, KAZALD1, DSCC1, LIMD2, SLC45A4, PHF11, MLH1, CC2D1B, ADGRF4, LTB4R, MPHOSPH6, STEAP1, PLK2, FCGBP, WASHC5, CHST4, PRICKLE1, TMCO5A, ARHGEF10, GPX2, CYREN, RANGRF, ZBED8L, RNF14, PRB2, CHST14, RDH11, DCAF17, CYP46A1, PRSS16, CRHBP, TOX, MDP1, RNPC3, ATP6V1C2, TNFAIP3, TRIB3, ZNF799, CXCL1, ZNF839, FANCD2, ZNF865, POFUT3
Column: 41392_2023_1511_MOESM2_ESM.xlsx-E6b_Regulatory_unit_top_genes-Unnamed_1850
Caption: to various clusters using well-established sets of marker genes (Fig. 3c and Supplementary Data **1**)  Supplementary Data 1

Genes (42): H1-1, RSPO3, CD200, P2RY14, CAVIN2, MAP4, CALCRL, PKD2, PRSS21, LIF, ZNF726, TBX6, TYMS, ADGRA2, MYCL, KPNA1, APIP, SAMD5, PALD1, PTPDC1, SUPT16H, CAPN10, TLR10, TEDDM1, ARHGAP8, LTBP1, PPP6R1, ACSM4, TMCC3, LGR6, ZNF107, BDKRB1, CST7, CD1E, EDN1, TMEM129, SVOPL, SLA2, LIFR, IL17RB, ANO5, CDAN1
Column: 41392_2023_1511_MOESM2_ESM.xlsx-E6b_Regulatory_unit_top_genes-Unnamed_1851
Caption: to various clusters using well-established sets of marker genes (Fig. 3c and Supplementary Data **1**)  Supplementary Data 1

Genes (39): BHLHE41, CNNM1, CIAPIN1, FAM20C, BCOR, TMX3, GAB1, PTGER3, SLC6A15, WWC3, ZNF675, CERK, CD247, NPAT, RELL1, TAOK2, TUBA3E, BRMS1L, KIAA1191, SRRD, VMAC, SCGN, MICALL2, SNX4, SCN2B, PLA1A, ZNF461, FANCB, LBR, KLC2, ARTN, FAM181A, MUL1, RIOK2, METTL3, CHGB, ABCF2, LRRN2, PSTPIP1
Column: 41392_2023_1511_MOESM2_ESM.xlsx-E6b_Regulatory_unit_top_genes-Unnamed_1852
Caption: to various clusters using well-established sets of marker genes (Fig. 3c and Supplementary Data **1**)  Supplementary Data 1

Genes (41): GAA, PEG10, PKMYT1, RASGRF2, MT2A, FOXF1, MT1A, DCUN1D4, FOXA3, EGLN1, HOXB3, HPS3, REM2, TLL1, MMEL1, ERG, GRAMD2A, MT1E, IGFBP4, FBXL4, INAFM2, KAZALD1, CROT, ELK1, OPN3, TOMM34, SLC41A3, PPP1R16B, MT1X, SOCS2, PIGM, LRRC57, MXRA7, ZG16B, USB1, GPT, COL24A1, ZNF624, LRCH1, CXCL12, ZBTB2
Column: 41392_2023_1511_MOESM2_ESM.xlsx-E6b_Regulatory_unit_top_genes-Unnamed_1853
Caption: to various clusters using well-established sets of marker genes (Fig. 3c and Supplementary Data **1**)  Supplementary Data 1

Genes (44): AXDND1, PNPLA1, ZNF865, RNF224, CCDC7, ABCG2, MFAP5, SAPCD2, RNLS, SNRPN, CDO1, CRACR2A, NEK9, PRPF4, SLC29A2, LGALSL, FKTN, SLC25A30, NUDCD1, FERMT2, PTDSS2, TCFL5, CDA, IGFBP6, STRIP1, NAT9, UPK3A, MUS81, DLG2, ZNF395, ZNF585A, FAM117A, TIGD1, GALM, GSDMC, ZFTA, SHISA9, ENG, GHDC, TXNL4B, OR8G5, RNF185, GRIK2, GORASP1
Column: 41392_2023_1511_MOESM2_ESM.xlsx-E6b_Regulatory_unit_top_genes-Unnamed_1854
Caption: to various clusters using well-established sets of marker genes (Fig. 3c and Supplementary Data **1**)  Supplementary Data 1

Genes (43): CYP2C18, RAB44, SACK1B, WDR46, PGF, TIAM1, ARHGAP8, SLITRK4, FOXRED2, CABLES1, KLF16, SERPINI1, HSD17B1, ZBTB45, CADM2, DNM3, ZDHHC2, CASP9, HCN3, ZNF438, SELENOI, RPS6KB1, EXTL3, SPTLC3, ARX, L3MBTL4, PDE4A, DTNA, LGR4, EXD2, TMEM209, TMX3, RANGRF, GPR135, PPM1J, CATSPER2, ZNF880, CDK18, ZKSCAN5, TMCC1, SLC25A51, PRKG1, IPCEF1
Column: 41392_2023_1511_MOESM2_ESM.xlsx-E6b_Regulatory_unit_top_genes-Unnamed_1855
Caption: to various clusters using well-established sets of marker genes (Fig. 3c and Supplementary Data **1**)  Supplementary Data 1

Genes (40): THSD1, PDE9A, GRHL2, EEF1AKMT1, ELAVL4, ESD, GJB2, ZNF766, NGLY1, KPNA2, KIAA0825, BIN2, LHFPL7, CDYL2, UPK1B, MOBP, YARS2, ZBTB21, PPP1CC, KRT13, PTPDC1, CIMAP1C, PALD1, MED7, OTULINL, ARL11, MYO7B, SLC9B2, ZNF432, POLR3F, BTNL8, FANCB, C22orf23, OSBPL3, ACADS, KIAA1328, CCNA1, MT1G, CEP162, C11orf21
Column: 41392_2023_1511_MOESM2_ESM.xlsx-E6b_Regulatory_unit_top_genes-Unnamed_1856
Caption: to various clusters using well-established sets of marker genes (Fig. 3c and Supplementary Data **1**)  Supplementary Data 1

Genes (37): RAPGEF4, GDF15, FAM124A, ZCCHC4, RELL1, SLC2A8, ZSCAN20, TTC27, CD200, WNT3, IL23R, SLC1A1, CYB561D2, EXTL2, PEMT, OSBPL5, TTC31, AMBRA1, MYPOP, KSR1, PLK2, CDAN1, TAB1, FAXC, XTBD1, GALNT18, KIF16B, ADAMTS8, EAF2, TPRN, SLIT3, FBLN2, TAGAP, EPGN, GPR171, ACADSB, ZKSCAN5
Column: 41392_2023_1511_MOESM2_ESM.xlsx-E6b_Regulatory_unit_top_genes-Unnamed_1857
Caption: to various clusters using well-established sets of marker genes (Fig. 3c and Supplementary Data **1**)  Supplementary Data 1

Genes (42): LRRC14, SSR4, JCHAIN, BMX, SDE2, TNFRSF17, SLC22A15, L1TD1, EAF2, MUCL1, FASN, ACTG2, ERCC4, PIM2, SPMIP8, DCUN1D3, ZNF608, LGALS7, TECPR1, MZB1, GNG7, SYT12, NPIPA1, CD27, ITM2C, LEMD1, MINDY3, CD22, CAND2, CYBA, TNIP3, CNNM3, PDK1, IFI27L1, MAP2K6, PRB3, RASGRP4, CLCNKA, DUSP26, SLC2A11, NOX1, POSTN
Column: 41392_2023_1511_MOESM2_ESM.xlsx-E6b_Regulatory_unit_top_genes-Unnamed_1858
Caption: to various clusters using well-established sets of marker genes (Fig. 3c and Supplementary Data **1**)  Supplementary Data 1

Genes (36): CLCA2, CIDEB, PGAM4, ZNF584, SH3GL3, KRT2, NREP, ERG, RASIP1, BGN, METAP1D, CCR2, ZNF777, BEST4, ZFP36L2, KEL, CXCL6, RNF17, CRISPLD1, LDB2, GANC, SHROOM1, NR5A2, CCIN, RAB39B, CYP24A1, KIF5C, DUS3L, GGT5, UGT1A6, CDK20, TIMP1, ZNF397, PROC, KDR, INKA2
Column: 41392_2023_1511_MOESM2_ESM.xlsx-E6b_Regulatory_unit_top_genes-Unnamed_1859
Caption: to various clusters using well-established sets of marker genes (Fig. 3c and Supplementary Data **1**)  Supplementary Data 1

Genes (43): WTIP, COL13A1, KPNA2, GPR65, KDM4A, RAET1E, NDNF, FGFBP3, MYH11, GALNS, CLIC5, SNCG, HLA-G, RIT1, KRT1, IFT70A, C1QTNF7, SERPINB4, HEPH, ABHD12B, LRRC45, CD80, PIM1, CDKN2A, PCYT2, ZNF614, HMBS, DMRTC1, SLC26A8, BLTP3B, MTOR, TLR7, SOCS3, HOXA5, JAKMIP2, CALML5, BRSK1, PUS1, CNTNAP3, TNNI3, C1orf216, LAMP5, SERTAD4
Column: 41392_2023_1511_MOESM2_ESM.xlsx-E6b_Regulatory_unit_top_genes-Unnamed_1860
Caption: to various clusters using well-established sets of marker genes (Fig. 3c and Supplementary Data **1**)  Supplementary Data 1

Genes (38): SYNE3, ACE2, SLC25A19, ROPN1B, RXRB, SAMD15, ASIC3, PABPC1L, PDGFRL, XCL2, SCN4B, ZDHHC8, PIP5K1A, NRM, TBCEL, ZNF746, ADM2, LMNTD1, CDK15, SEC22C, POSTN, ATAD5, UNC80, DMD, PRMT8, TXNRD3, BMP3, SPAG5, FOXG1, CD96, FAM181A, GAS7, CNTN5, MON2, GBP5, TRIP13, ZNF586, CARD10
Column: 41392_2023_1511_MOESM2_ESM.xlsx-E6b_Regulatory_unit_top_genes-Unnamed_1861
Caption: to various clusters using well-established sets of marker genes (Fig. 3c and Supplementary Data **1**)  Supplementary Data 1

Genes (42): ZNF254, MUC13, PIAS4, PGAP3, ANKH, ZNF92, C4BPB, SELL, ASCL3, KIAA0586, JPH1, RPRML, AXDND1, TBC1D19, SLC25A43, VPREB3, CDKL1, NR6A1, SERPINI2, HEATR6, LGALS2, CRCP, SMC2, CEP72, CD1E, PYHIN1, LGALS9B, SYNC, C11orf52, TMSB15B, SLC9A9, ZNF273, ERCC6L, SEC24A, ZNF674, PARP16, FAT4, LGALS9C, CCNF, GTPBP1, CAMP, CSRP2
Column: 41392_2023_1511_MOESM2_ESM.xlsx-E6b_Regulatory_unit_top_genes-Unnamed_1862
Caption: to various clusters using well-established sets of marker genes (Fig. 3c and Supplementary Data **1**)  Supplementary Data 1

Genes (39): KLK13, TACR2, ZNF829, ACY3, ZNF699, H1-2, ZNF500, GYS1, UBR1, AVPR2, ARHGEF9, CPNE2, RGS7BP, TAPT1, CSF1, ACAD9, ZFX, PALB2, FIBIN, USP21, ABCA12, COX10, SUFU, PRKD3, ZHX3, CCDC93, ABI2, ADAMTS6, CUL9, CCDC157, ZFHX4, KCNK1, TBCK, COX19, LRTM3, LONRF1, ZNF200, CBX6, EPHA4
Column: 41392_2023_1511_MOESM2_ESM.xlsx-E6b_Regulatory_unit_top_genes-Unnamed_1863
Caption: to various clusters using well-established sets of marker genes (Fig. 3c and Supplementary Data **1**)  Supplementary Data 1

Genes (39): CCL23, BCLAF3, DNMT3A, SGF29, ARMH3, FAM50B, CTSF, SLC66A1, IL18, ZSCAN9, RASSF2, LRMDA, ZNF334, ZSWIM9, ZSCAN16, MYBPC3, GUCY1A1, GPX7, STAM, WDR89, ITGA4, CLEC4F, TERB2, STEEP1, ZNF446, ZNF318, NBN, AGBL4, TAF3, ZNF329, ALDOC, ME3, HRH2, GALNT16, ADGRE2, NAALADL1, RERGL, GRP, TNIP3
Column: 41392_2023_1511_MOESM2_ESM.xlsx-E6b_Regulatory_unit_top_genes-Unnamed_1864
Caption: to various clusters using well-established sets of marker genes (Fig. 3c and Supplementary Data **1**)  Supplementary Data 1

Genes (39): UBR2, SLC49A3, KATNAL1, LRRC3, RBAK-RBAKDN, PTPDC1, L1TD1, SRPX, SP140, ZSCAN2, PDK1, AICDA, HOXB7, SLC5A5, CAVIN4, KSR2, ATP8B3, DCLRE1B, CISH, ZNF627, TNNT1, NLK, RNF216, SOX4, SNAP47, ZNG1F, TSEN2, VPS37C, MMP2, EFNB3, ZNF337, SPRED1, RGS19, WDR7, SCGB2A1, CORO6, CSF1, ZBTB40, GSAP
Column: 41392_2023_1511_MOESM2_ESM.xlsx-E6b_Regulatory_unit_top_genes-Unnamed_1865
Caption: to various clusters using well-established sets of marker genes (Fig. 3c and Supplementary Data **1**)  Supplementary Data 1

Genes (41): SYNE2, MORC3, AKAP11, TSPAN5, ARGLU1, RNPC3, LTN1, AMPD1, DMTF1, TRIM39, PRKDC, LEAP2, ZFY, DDX39B, ZIC5, ETAA1, WWTR1, BATF2, LTBP1, MOB3C, PDIA5, USP35, ADGRF5, SPEN, ZMYM4, ZFYVE16, SEC16B, GART, NAV2, PTPRE, SNX25, VCAN, CENPC, GOLGB1, SLC35G2, HERC4, FKBP5, CDK3, TBC1D30, SUCLA2, MTURN
Column: 41392_2023_1511_MOESM2_ESM.xlsx-E6b_Regulatory_unit_top_genes-Unnamed_1866
Caption: to various clusters using well-established sets of marker genes (Fig. 3c and Supplementary Data **1**)  Supplementary Data 1

Genes (35): FBLL1, ITPKA, SH3TC1, LONRF2, APIP, FAM131A, NRAS, ADGRL2, FAM20A, PRSS33, ALKBH4, CCDC160, LRRC17, NOTCH3, LY6G5C, COG2, RUBCNL, TPRG1L, CSGALNACT2, LAMB1, ZMYND15, SCO1, RDH5, RAI2, HMGN4, CYP21A2, YIPF4, IL12RB1, WDR75, CDKL5, SPRY2, ASIC3, ZDHHC2, CYP51A1, SCNN1D
Column: 41392_2023_1511_MOESM2_ESM.xlsx-E6b_Regulatory_unit_top_genes-Unnamed_1867
Caption: to various clusters using well-established sets of marker genes (Fig. 3c and Supplementary Data **1**)  Supplementary Data 1

Genes (39): ZIC1, AKAP8, CSNK1A1L, RET, LYPD3, SNX27, MED18, DHDH, PENK, MS4A1, TM7SF2, TPST1, KLRB1, EEF1AKMT2, RIMBP3C, H4C3, PCDHB11, BEX5, IL22RA1, IGFBP5, FAM25A, TMEM52, FILIP1L, XG, KRT17, KRT23, PRTFDC1, PPP1R14A, CLCN1, NEUROD2, COL7A1, CENPU, ZNF654, GNLY, WDR27, LYPD1, PCDH9, TFPI2, EP400
Column: 41392_2023_1511_MOESM2_ESM.xlsx-E6b_Regulatory_unit_top_genes-Unnamed_1868
Caption: to various clusters using well-established sets of marker genes (Fig. 3c and Supplementary Data **1**)  Supplementary Data 1

Genes (32): RECK, NME1-NME2, OASL, CSF1, RSPH10B2, ABCD1, SLC35E4, NMB, ZNF415, POU2AF1, PPID, HAUS5, CXCL6, RSAD2, CLCN2, TUBGCP2, TBC1D32, RASGEF1B, ATL1, ZNF429, CCL3L1, NEK9, NOD2, PAX8, ANKRD40, LILRA3, ALG9, RYR3, CFAP92, AGBL3, JAKMIP2, RELB
Column: 41392_2023_1511_MOESM2_ESM.xlsx-E6b_Regulatory_unit_top_genes-Unnamed_1869
Caption: to various clusters using well-established sets of marker genes (Fig. 3c and Supplementary Data **1**)  Supplementary Data 1

Genes (37): NPW, CKMT2, C1QTNF1, STK32C, GALC, BMF, OGFOD2, MATCAP1, CLDN9, PIEZO2, P2RY14, DCAF4, ZNF605, RIC8A, MAML1, ZNF45, ARHGAP10, ZNF708, CELA2B, KCTD17, KIF2A, NRXN3, ZFYVE26, SLC15A4, WDFY4, POT1, FGFR1, SCML4, HECTD3, SNX11, HTR1F, MIS18BP1, CHRNA3, ZSWIM1, ZNF100, CTNS, TEX10
Column: 41392_2023_1511_MOESM2_ESM.xlsx-E6b_Regulatory_unit_top_genes-Unnamed_1870
Caption: to various clusters using well-established sets of marker genes (Fig. 3c and Supplementary Data **1**)  Supplementary Data 1

Genes (42): NADK2, GTF2H2, TBC1D32, ADAMTS15, ZNF599, SLC40A1, AR, VPS8, UBASH3A, ZNF605, CDC7, ANKRD49, MEPCE, THSD1, RADX, TP63, PTPRB, CCDC22, ZNF230, ZNF799, MDFI, PPP1R14A, FGD5, ARHGAP11B, MST1R, RRP12, ZNF234, CFAP418, LTB, ARID3A, SERPINA11, SENP7, FGF2, SRSF10, ZNF77, OSM, DVL2, CLMB, BLTP1, NR2C1, PTTG2, ALDH4A1
Column: 41392_2023_1511_MOESM2_ESM.xlsx-E6b_Regulatory_unit_top_genes-Unnamed_1871
Caption: to various clusters using well-established sets of marker genes (Fig. 3c and Supplementary Data **1**)  Supplementary Data 1

Genes (43): POLD1, SMIM13, BKGD, ZAP70, EPS15L1, MVB12B, PRKD2, BCOR, CNOT8, MAP2K3, TMTC3, LRIG2, PEX1, RIF1, LAMA3, NOL4L, TUFT1, RTTN, MISO1, ZNF280C, SLC12A9, ARL10, POMZP3, LAMC1, ZSCAN30, PAQR4, ZFAND6, ZNF672, TET3, ASCC1, RMC1, CDC27, PARD6B, MUCL1, ARMC7, METTL16, ADAMTSL3, POLA1, PELI2, LRP3, TKTL2, NCBP3, YAP1
Column: 41392_2023_1511_MOESM2_ESM.xlsx-E6b_Regulatory_unit_top_genes-Unnamed_1872
Caption: to various clusters using well-established sets of marker genes (Fig. 3c and Supplementary Data **1**)  Supplementary Data 1

Genes (39): CASP8, ATPSCKMT, ZNF396, CEPT1, DCAKD, KISS1, ZNF785, ZNF736, CYB5D2, AP4M1, TMEM185B, ODF1, ZNF582, TRPM2, PCGF3, ANKHD1, GFRA3, CIP2A, COL4A6, EMILIN1, KNTC1, NDNF, POSTN, GDNF, CD9, TCEAL5, RTN2, FCGR2B, ALDH3A1, SERPINB10, TAF6, GTF2H2C, LRFN4, ARMCX4, SPOCK3, DYRK4, DACT2, RERGL, ATXN3
Column: 41392_2023_1511_MOESM2_ESM.xlsx-E6b_Regulatory_unit_top_genes-Unnamed_1873
Caption: to various clusters using well-established sets of marker genes (Fig. 3c and Supplementary Data **1**)  Supplementary Data 1

Genes (38): MLYCD, NKG7, TTLL6, KIF18A, FBXL2, MSH5, LIMD2, PARD3B, NLRC4, GTF2H1, TRABD2A, TF, KLF12, FAM181A, HSPA12A, XRCC2, CCDC85A, NR2C2AP, RPS6KA6, ZNF716, SPTBN2, ANO8, PBOV1, CDKL2, HDAC3, IL32, CD226, PIAS2, AMT, PHLDB3, ZNF496, HESX1, ZAP70, ARX, CARD10, ARVCF, TTC7B, THEMIS
Column: 41392_2023_1511_MOESM2_ESM.xlsx-E6b_Regulatory_unit_top_genes-Unnamed_1874
Caption: to various clusters using well-established sets of marker genes (Fig. 3c and Supplementary Data **1**)  Supplementary Data 1

Genes (41): LAP3, WARS1, CD109, CCDC112, ARHGAP39, C3orf38, C10orf88, ZNF837, ZNF567, OSR2, FPR2, ZNF677, SLC24A1, CBX1, SGIP1, FAABTP, PLXNC1, VAPB, PHF20, THEMIS, GLS2, USP20, TTC17, IQSEC2, GFRA1, PLOD1, ALDH3A1, TADA1, PSMB9, ATPAF1, UBALD1, FDPS, NOS1AP, YEATS2, KANK3, ZNF140, IDO1, RGCC, TFIP11, TBC1D25, ATL1
Column: 41392_2023_1511_MOESM2_ESM.xlsx-E6b_Regulatory_unit_top_genes-Unnamed_1875
Caption: to various clusters using well-established sets of marker genes (Fig. 3c and Supplementary Data **1**)  Supplementary Data 1

Genes (40): SLC25A43, AASS, PTPRS, GXYLT2, MICAL2, NFRKB, EPSTI1, GINS1, ZNF710, PRICKLE2, ZNF410, ADAMTSL3, COG5, CMTR2, ATXN7L2, ZNF726, NOX1, SLC39A7, YRDC, DONSON, ATXN7, CCDC120, TNFRSF10B, MAP3K15, VCAN, MARK1, RAET1G, TSPAN15, GDPGP1, ZNF827, ZSCAN32, PDE4A, PXYLP1, ZNF844, VPS39, ZNF808, GARNL3, IL33, KCNJ1, ART3
Column: 41392_2023_1511_MOESM2_ESM.xlsx-E6b_Regulatory_unit_top_genes-Unnamed_1876
Caption: to various clusters using well-established sets of marker genes (Fig. 3c and Supplementary Data **1**)  Supplementary Data 1

Genes (44): SAA2, DNAJA3, SLC25A43, TNFRSF10A, NUP54, CYP2S1, IPO4, POC1B, ULK3, E2F2, MVB12B, DCUN1D2, USP30, METAP1, DSC3, ARMC8, ZNF202, VAV3, FGFR3, COL4A1, TTI1, ARHGEF40, ORC3, PJVK, CCDC92, HSD17B3, FSIP1, RASSF2, LRRC37B, SIN3B, TMEM184C, SPIRE1, CCNF, NUDT8, PSRC1, INCENP, CATSPERE, BRD10, SEMA3F, NUMBL, SLC20A2, PPP1R13B, VPS54, TACC3
Column: 41392_2023_1511_MOESM2_ESM.xlsx-E6b_Regulatory_unit_top_genes-Unnamed_1877
Caption: to various clusters using well-established sets of marker genes (Fig. 3c and Supplementary Data **1**)  Supplementary Data 1

Genes (42): ADRA2A, ABCC2, MOAP1, RNF182, GSPT2, CDK2AP2, MAGED4, AHCTF1, ZNF557, SLC45A3, CXCL14, GNGT1, S100B, ZBED8L, SLC25A13, CCBE1, ZNF141, SMPDL3A, KIF20B, FGF13, TPRG1, PDE4D, AR, LMBR1, NAP1L2, THRB, ZNF829, C14orf93, HBG1, RMND1, DACT2, S1PR3, LRRC31, CDON, PRKCB, MED12L, SERAC1, HINFP, PRPF39, GALNT11, PIM2, SLC9A8
Column: 41392_2023_1511_MOESM2_ESM.xlsx-E6b_Regulatory_unit_top_genes-Unnamed_1878
Caption: to various clusters using well-established sets of marker genes (Fig. 3c and Supplementary Data **1**)  Supplementary Data 1

Genes (43): SMIM5, PLXDC1, SPTAN1, VSIG10, PTCD1, ZNF185, PREX2, ABHD8, DMRT2, VSIR, RNF208, HILPDA, WBP2, SPARCL1, MUC1, ZNF772, NARF, EHD3, SLIT3, MMRN1, ZNF114, IGFBP7, ZNF384, SH3GL1, MGME1, TBC1D2, TMEM222, OAS1, RPS6KA2, SRRD, TUBGCP3, TPCN2, LETM2, RAET1G, CTIF, MAPK3, MISP, ZNRF1, CSGALNACT1, MSX1, VWA1, VAMP5, C14orf39
Column: 41392_2023_1511_MOESM2_ESM.xlsx-E6b_Regulatory_unit_top_genes-Unnamed_1879
Caption: to various clusters using well-established sets of marker genes (Fig. 3c and Supplementary Data **1**)  Supplementary Data 1

Genes (34): LIMS3, PDK2, TMEM135, USP13, ARHGAP4, ST6GAL2, PNO1, MYOC, CCDC14, SPTBN4, ARHGAP33, TOMM40L, SLC5A7, DFFA, AQP4, AXIN2, ZNF350, NTAQ1, ZNF77, BOLA1, PAQR7, ZNF211, ARG2, STK10, PLAT, SNAI2, APOE, ATRIP, GSDME, EDC3, KCNJ2, CCDC15, MLST8, TPRG1
Column: 41392_2023_1511_MOESM2_ESM.xlsx-E6b_Regulatory_unit_top_genes-Unnamed_1880
Caption: to various clusters using well-established sets of marker genes (Fig. 3c and Supplementary Data **1**)  Supplementary Data 1

Paper: PMC10256976 (part 35 of 42)
